Paper: PMC5601665
Source: Rummagene, which extracts columns of genes from supplementary tables. Genes are given as human symbols even where the study used another organism, and not in the table's order.

Column: oncotarget-08-58443-s015.docx-0-Unnamed_0
Caption: MG2 gave one distinct cluster (Figure 3b). GeneOntology Terms (GO) enriched from String DB (**Supplementary Table 8**)
Genes (416): RWDD3 EZR NHEJ1 PECAM1 MCM5 CALCOCO2 CLP1 CARHSP1 UPP2 HDAC7 PAK4 PPP3R1 MYOT LEPROTL1 DDC ASF1A SLC39A9 SAR1B RHOA ELOVL1 ADD1 RTF2 RASGEF1A PAF1 EDNRA COG3 MRTO4 NPM1 ABLIM3 LCAT DCTPP1 AJUBA RNF126 NOL4L HCRTR1 CYBB UGDH OLR1 CCNQ MINDY1 FAM163A DUSP29 USP14 MYLK TEAD3 CORO1A CAMK4 HSPB8 C6orf141 GLRX3 PLAAT3 TK1 CDH26 MORC4 CYGB INTS13 NAGK PRKAR2B CCT4 NME1 NECAP2 EEF1AKMT3 PIP4K2C PSMD10 AEBP2 FHL2 NFE2 NUDT18 APOE DRG1 NDUFA8 NOSIP MEIS2 SRPK2 RPL22 GBE1 HPCAL1 XPR1 PYCR1 ATP6V1E2 PEX19 VCP GLYAT C1QC L3HYPDH FGA RECQL5 PTPA ABCF3 MRPL53 CRYM CD96 FMN1 BCL7C MATK PANK1 STAU2 DCAF8 PRH2 CDC34 CXXC5 SERBP1 PRIM2 GH2 AFP KCNMB3 UBE2O MAP9 ANXA13 SP110 UBAC1 TCOF1 CALN1 CLDN4 TXNRD1 MARCKSL1 FNIP1 MIPOL1 CIAO1 FGFR2 GYPE CHORDC1 PLEKHG2 CD84 PDLIM3 CETN3 MED21 SELENBP1 SGK2 ANAPC11 GKAP1 MED30 ROPN1L RAB8B BHMT2 OGFOD2 RRAGB CSTPP1 SLC25A10 ADRB2 ACVR2B CKM TARDBP CPNE4 METTL8 PTPN11 ARF5 EMC9 COASY TIPIN IMPDH2 FAM13A ENOPH1 DAPP1 TM4SF1 COX4I1 KLHL40 CHD4 C9 GOLT1B MRS2 HSPA2 TIRAP PRPSAP2 PHKG2 KLK1 STRIP2 DERL1 LEMD1 NRAS ARHGDIG FAM81A QDPR MCTS1 RBBP7 PLPBP C1orf21 RPL14 ERAL1 PGM2 NAPSA CSRP1 SASH3 ARIH2 CCDC102B SLC71A2 TMEM185B FBXL18 FBXO31 NUDT22 SPATA7 TOM1 CCNB1 DAZAP2 EVA1A ANP32E RAB39B RPS7 SPC25 RNF11 PCGF3 GATD3 GABRA5 DCK ZNF761 RAP1GDS1 SLA DOHH ACTL6B LRRC20 COQ6 VSNL1 SNRNP27 RTN4 IGLL1 MLX PABIR3 HBG2 CFAP418 NRBF2 QTRT1 RNPEP VCF2 RPS13 SPAG16 TPD52L2 CYP2C8 GALT DHFR DTD2 GGT6 PSMD14 TSPAN17 GSTP1 SEPTIN1 FAM9C GPSM3 RPS6KA2 BCAS2 TEX264 CCNH KLF11 NMRAL1 RBKS KRR1 RACK1 TEDC1 GULP1 PDS5B NFKBIA MDP1 HLA-DOB DBNL RAC1 EIF3M S100A7A LST1 HSPBP1 TYROBP FBXO3 FERMT1 HSPBAP1 GTF2I ABLIM1 RPL10 SRI RAB24 STK25 STUB1 SMYD3 RGCC CTNNAL1 TESMIN STAT6 CDCP1 PLCB2 HIGD2A KLHDC9 HPX CYB5R1 IP6K1 C1orf87 FUBP1 SCAF4 SULT1E1 CDO1 ZNF641 ARHGAP29 CAMK2N1 GADD45A RAB3B DIABLO MAPK1 SET HLA-DRB3 PTS OIP5 DHX9 ABRACL SERTAD3 FABP5 EDN3 DNAJB5 WDCP RAB11A RPS6 FUBP3 ZMYM3 ANXA11 EYA1 IGL MOXD1 SPN ZFP69B ANXA6 JPT1 EIF3H UTP3 LRFN1 SH2D1B SKA3 TMEM106A ZRANB2 PRKRA RPS15 LAYN RUVBL1 DGUOK PDXK YWHAB SLC5A6 PI16 ALDH1A1 RNF32 C14orf119 HLA-DRB5 CHRAC1 MTERF4 DMAC1 FAM153A SSPN FBXL3 MRPS7 STATH PLIN3 BAG5 CCL5 CKAP2 SRP54 ARPC3 SYNPR TRIML1 ATAD2 SRPX2 F8 CAPRIN2 PAK6 PTN SPP1 PLEK CD47 IFIT3 DOK1 MAPK3 EIF4EBP3 STK33 STN1 DRC8 TMEM185A ATG3 EPS8L1 RPRD1A AAMDC SFN ZNF655 AAK1 LYPD1 FGF7 SNX9 AKT3 NAMPT TIMP1 EFCAB13 STARD10 KRCC1 POLE3 MMP7 ZNF587 KLHL14 MBIP ALDH9A1 ZHX3 CORO2B ATP6V1C2 USP15 MRPS25 FST SNX1 FBP1 RIGI GRK2 TTC1 ST6GALNAC6 SPEF1 HOXA5 EPB41L3 TAF7 ARL2BP SGK1 CKS2 CLGN FN3K ZFYVE19 GFM2 APEX1 CCR10

Column: oncotarget-08-58443-s015.docx-3-Unnamed_0; oncotarget-08-58443-s009.docx-1-Unnamed_4
Caption: MG2 gave one distinct cluster (Figure 3b). GeneOntology Terms (GO) enriched from String DB (**Supplementary Table 8**)
Genes (92): GSG1 NMRAL1 CORO1A HSD17B14 SAT1 RAB3B PAIP2 TIRAP TIPIN MYL2 CCDC28A SNRNP27 ABLIM1 OR10G3 HBG2 DLC1 DOK1 COX4I1 RPUSD2 RNF11 IL37 DTD1 P2RX7 PRPSAP2 PRKRA DRG1 MED21 DOHH GPSM3 MRPL13 SULT1E1 RHOA PSMD6 BLOC1S2 TMEM185B MAPK3 ZHX3 ARPC3 CCT4 CCNB1 CDC34 CDKN1B PAIP1 FST CALCOCO2 SGCG UBE2V2 EFCAB13 LRFN1 TESMIN EIF4EBP3 KCNMB3 LCN1 ZFYVE19 HDAC7 RAB11A EPS8L1 OTULIN TRIM68 ATF6 OIP5 NOL4L STAT6 ADRB2 CARHSP1 FAIM TEAD3 AJUBA GYPE RBP1 PRKG1 SLC39A9 HPCAL1 DDI2 DRC8 HBG1 C1QTNF7 RNF25 SNX1 PLPBP POLR3B UGDH MIPOL1 KLK1 PTPA DYNLT3 KRR1 CRYM HOXA5 CKS2 AIF1 CTH

Column: oncotarget-08-58443-s014.docx-0-Name_of_data_set_MG_vs_HC
Caption: 3a. There were no significant pathways enriched when MG was taken as a cohort (**Supplementary Table 7**)
Genes (162): YWHAB ARPC3 VSNL1 TIPIN SEPTIN1 CDC34 COG3 OR10G3 HSPA2 PRKRA TSPAN17 GADD45A SERTAD3 ZMYM3 SPAG16 CORO1A TEDC1 KLK1 SLC39A9 TRIM68 ZNF655 BLOC1S2 C14orf119 RAB11A GH1 DLX5 ATG3 ANXA6 FN3K HBG2 KCNMB3 VCF2 LST1 CKAP2 HLA-DRB3 PRKAR2B ANP32E TIRAP PRPSAP2 CDO1 LTC4S DRC8 SRPK2 PLPBP HOXA5 CALN1 GSG1 CSAG1 FST TMIE PAIP1 NMRAL1 SFN LCN1 PDLIM3 NAP1L1 FABP5 MRPS7 SIGLEC5 UGDH SNX1 USP15 ADRB2 HPCAL1 DUSP29 DTD1 CARHSP1 ASF1A SNURF EIF4EBP3 PAIP2 GYPE LRFN1 PLEKHG2 CCDC28A RACK1 ZHX3 FMN1 METTL8 ABLIM1 HLA-DRB5 CKS2 COX4I1 BHMT2 STAU2 PSMD6 ANXA11 STAT6 SPOP CALCOCO2 MLX P2RX7 FAIM RHOA ARL5B DOK1 TMEM185B TPD52L2 TARDBP CAMK2N1 CLP1 ZFYVE19 CAMK4 CAPRIN2 PLEK EPS8L1 PTPA UBE2V2 MIPOL1 COASY IFIT3 TIMP1 RBBP7 CDH26 NME1 TESMIN GPSM3 MAPK3 S100A7A CRYM DRG1 IMPDH2 WDCP GBE1 DDI2 SRI DNAJB5 MPHOSPH9 GALT ABCF3 ACVR2B JPT1 MINDY1 CLGN CCNB1 ATP6V1E2 PPP3R1 PCGF3 AIF1 MRPL13 CCR10 DOHH MARCKSL1 LEMD1 RAB3B RPS6KA2 SULT1E1 TTC1 TEAD3 GULP1 RAP1GDS1 OIP5 RNF11 KLF11 ARL2BP RTN4 COQ6 KRR1 SNX9 RAB24 CCT4 ATP6V1C2

Column: oncotarget-08-58443-s014.docx-0-Unnamed_1
Caption: 3a. There were no significant pathways enriched when MG was taken as a cohort (**Supplementary Table 7**)
Genes (21): EMC9 UBXN2A FAM153A HDAC7 EEF1AKMT3 EFCAB13 MED21 NOL4L KLHDC9 IFT22 IL37 EIF3H AJUBA DCAF8 EIF3M PLIN3 GLRX3 UBAC1 OTULIN SNRNP27 RTF2

Column: oncotarget-08-58443-s014.docx-0-Unnamed_2
Caption: 3a. There were no significant pathways enriched when MG was taken as a cohort (**Supplementary Table 7**)
Genes (164): KRR1 STAU2 MLX ANP32E PLPBP ARL5B CRYM ASF1A CDO1 COASY UBE2V2 ATG3 ZMYM3 LTC4S MAPK3 CKS2 PLEK ZHX3 EPS8L1 RAB11A TIRAP PAIP1 TIPIN ATP6V1C2 HPCAL1 GH1 NOL3 KCNMB3 OR10G3 CLGN LST1 GALT SNURF GULP1 VCF2 SLC39A9 PDLIM3 HBG2 CAPRIN2 SERTAD3 MIPOL1 LRFN1 FAIM TARDBP LHX1 MARCKSL1 PRKRA TEDC1 RTN4 HLA-DRB3 SIGLEC5 DOK1 SPOP RHOA RACK1 RAB24 CCDC28A FMN1 HLA-DRB5 TPD52L2 P2RX7 ANXA11 CORO1A RAB3B PCGF3 SNX1 CARHSP1 KLK1 TESMIN GPSM3 ARL2BP EIF4EBP3 SEPTIN1 MPHOSPH9 SRPK2 CCR10 CDH26 SRI LEMD1 RPS6KA2 FST DDI2 TEAD3 BHMT2 ABLIM1 COQ6 ARPC3 OIP5 DLX5 CAMK2N1 CDC34 ATP6V1E2 USP15 CALCOCO2 IFIT3 COX4I1 SNX9 MRPL13 S100A7A WDCP CCT4 ZFYVE19 NMRAL1 METTL8 SULT1E1 PLEKHG2 PRPSAP2 ADRB2 STAT6 KLF11 FABP5 CCNB1 IMPDH2 ABCF3 DTD1 FN3K COG3 BLOC1S2 ANXA6 PTPA ACVR2B RNF11 PRKAR2B VSNL1 C14orf119 HSPA2 GADD45A TTC1 GBE1 CAMK4 CALN1 CLP1 TIMP1 LCN1 DRC8 CKAP2 RAP1GDS1 DUSP29 SFN AIF1 PPP3R1 MRPS7 RBBP7 NME1 SPAG16 GSG1 CSAG1 HOXA5 UGDH YWHAB DOHH PAIP2 TSPAN17 NAP1L1 TMEM185B TRIM68 ZNF655 DRG1 JPT1 GYPE MINDY1 TMIE DNAJB5 PSMD6

Column: oncotarget-08-58443-s014.docx-8-Unnamed_9
Caption: 3a. There were no significant pathways enriched when MG was taken as a cohort (**Supplementary Table 7**)
Genes (7): HBG2 GBE1 MIPOL1 GALT DLX5 NME1 GH1

Column: oncotarget-08-58443-s009.docx-2-Unnamed_4; oncotarget-08-58443-s010.docx-3-Table_1_Significantly_dysregulated_proteins_across_all_comparisons_absolute_logFC_1_p_0_05_10; oncotarget-08-58443-s011.docx-0-Table_1_Significantly_dysregulated_proteins_across_all_comparisons_absolute_logFC_1_p_0_05_10
Caption: Similarly, comparison of healthy controls with MG2 resulted in the identification of 104 autoantibodies (**Supplementary Table 2**)
Genes (19): BLOC1S2 PAIP2 LRFN1 EPS8L1 CRYM RNF11 NOL4L EFCAB13 MAPK3 SNX1 AJUBA TIRAP PAIP1 PRPSAP2 DRC8 CARHSP1 ARPC3 MED21 OR10G3

Column: oncotarget-08-58443-s013.docx-0-Name_of_data_set_MG2_vs_HC
Caption: using this enrichment analysis implicating proteins like ARPC3, MAPK3, CDKN1B, DLC1, RHOA, MYL2, HBG2 (**Supplementary Table 6**)
Genes (84): HPCAL1 CCNB1 OIP5 ABLIM1 GYPE GPSM3 GSG1 UGDH TESMIN RBP1 COX4I1 PRKG1 TRIM68 TMEM185B HBG2 CARHSP1 MAPK3 DOK1 MIPOL1 CDKN1B ZFYVE19 SGCG EPS8L1 OR10G3 MYL2 NMRAL1 TIPIN KRR1 POLR3B ZHX3 RAB11A KCNMB3 DRC8 PSMD6 CCDC28A TIRAP DTD1 PRPSAP2 DLC1 CDC34 RAB3B C1QTNF7 RNF11 PLPBP LRFN1 DYNLT3 SULT1E1 ADRB2 FAIM PAIP1 RHOA SAT1 P2RX7 CCT4 HOXA5 PRKRA AIF1 FST ARPC3 SNX1 KLK1 CKS2 CTH CRYM RNF25 DDI2 DOHH TEAD3 EIF4EBP3 HSD17B14 BLOC1S2 STAT6 MRPL13 UBE2V2 LCN1 CORO1A PAIP2 PTPA CALCOCO2 RPUSD2 DRG1 SLC39A9 ATF6 HBG1

Column: oncotarget-08-58443-s013.docx-0-Unnamed_2
Caption: using this enrichment analysis implicating proteins like ARPC3, MAPK3, CDKN1B, DLC1, RHOA, MYL2, HBG2 (**Supplementary Table 6**)
Genes (86): UBE2V2 PTPA PRKG1 MIPOL1 P2RX7 ARPC3 SLC39A9 TEAD3 EIF4EBP3 DDI2 FAIM CTH RHOA PLPBP HBG2 AIF1 TIRAP CALCOCO2 RPUSD2 HPCAL1 MYL2 DRC8 KRR1 SNX1 MAPK3 RAB11A GSG1 HOXA5 RNF11 ZHX3 COX4I1 DOK1 PAIP1 DLX5 DYNLT3 ABLIM1 LCN1 ZFYVE19 OR10G3 CDC34 ATF6 CCDC28A GPSM3 SAT1 CARHSP1 BLOC1S2 MRPL13 OIP5 TIPIN FST DLC1 NMRAL1 LRFN1 TESMIN HSD17B14 SGCG UGDH HBG1 RBP1 KCNMB3 NOL3 CCNB1 PAIP2 DOHH DTD1 PSMD6 KLK1 POLR3B DRG1 CCT4 CRYM SULT1E1 GYPE PRPSAP2 CDKN1B PRKRA STAT6 ADRB2 TRIM68 EPS8L1 C1QTNF7 CORO1A RNF25 RAB3B CKS2 TMEM185B

Column: oncotarget-08-58443-s013.docx-8-Unnamed_9
Caption: using this enrichment analysis implicating proteins like ARPC3, MAPK3, CDKN1B, DLC1, RHOA, MYL2, HBG2 (**Supplementary Table 6**)
Genes (5): CTH DLX5 SAT1 SGCG MIPOL1

Column: oncotarget-08-58443-s010.docx-1-Table_3Sb_Shortlisted_proteins_List_of_proteins_with_p-value_0_05_and_logFC_0_5_or_-0_5_4
Caption: were compared against healthy controls a set of 203 proteins were found differentially expressed (**Supplementary Table 3**)
Genes (183): ABCF3 OR10G3 DRG1 CDC34 HPCAL1 UBAC1 MIPOL1 ANXA11 USP15 PAIP1 EIF4EBP3 EEF1AKMT3 ADRB2 IFT22 ASF1A DOHH ANP32E LST1 CALN1 FMN1 OTULIN BHMT2 CCDC28A LEMD1 RAB3B TPD52L2 ZNF655 PCGF3 MPHOSPH9 PLEK ATG3 CAMK2N1 TRIM68 KRR1 BLOC1S2 COX4I1 FN3K COG3 TMIE GALT PLIN3 P2RX7 SERTAD3 SULT1E1 CAMK4 C14orf119 DOK1 HOXA5 DNAJB5 YWHAB MARCKSL1 GADD45A SFN NMRAL1 COASY TARDBP CARHSP1 TESMIN CCT4 CRYM ATP6V1E2 EPS8L1 GLRX3 SNX1 STAT6 RAB11A AJUBA DTD1 CLGN NME1 CORO1A PSMD6 MRPS7 EFCAB13 SPAG16 MED21 CKS2 CAPRIN2 LRFN1 PTPA GH1 VCF2 UBXN2A SPOP GSG1 PAIP2 HSPA2 IMPDH2 PLEKHG2 RNF11 SNX9 ARPC3 EIF3M TIRAP ABLIM1 RPS6KA2 FAM153A TIPIN RTN4 CKAP2 PRKRA CCNB1 ANXA6 CALCOCO2 WDCP SRI DDI2 CDO1 PDLIM3 CDH26 GULP1 MINDY1 PPP3R1 RACK1 CSAG1 ARL5B KLHDC9 CCR10 SEPTIN1 ZHX3 SRPK2 FABP5 GPSM3 RHOA UGDH VSNL1 STAU2 FST METTL8 RTF2 NOL4L IL37 TEAD3 CLP1 HLA-DRB5 NAP1L1 DLX5 AIF1 KLF11 RBBP7 SIGLEC5 PRPSAP2 ZFYVE19 ARL2BP DCAF8 ATP6V1C2 TIMP1 COQ6 EIF3H UBE2V2 DRC8 DUSP29 IFIT3 TMEM185B SLC39A9 JPT1 S100A7A PRKAR2B MAPK3 FAIM SNURF ZMYM3 RAB24 MLX HBG2 TTC1 RAP1GDS1 KLK1 OIP5 LCN1 HLA-DRB3 GBE1 PLPBP LTC4S SNRNP27 TSPAN17 EMC9 ACVR2B HDAC7 GYPE KCNMB3 MRPL13 TEDC1

Column: oncotarget-08-58443-s010.docx-2-Table_3Sc_Shortlisted_proteins_List_of_proteins_with_p-value_0_05_and_logFC_1_or_-1_3; oncotarget-08-58443-s010.docx-3-Table_1_Significantly_dysregulated_proteins_across_all_comparisons_absolute_logFC_1_p_0_05_1; oncotarget-08-58443-s011.docx-0-Table_1_Significantly_dysregulated_proteins_across_all_comparisons_absolute_logFC_1_p_0_05_1
Caption: were compared against healthy controls a set of 203 proteins were found differentially expressed (**Supplementary Table 3**)
Genes (16): TIRAP DRC8 LRFN1 BLOC1S2 ARPC3 RNF11 NOL4L CRYM CDH26 PRPSAP2 EIF3H AJUBA SNX9 OR10G3 EFCAB13 EPS8L1

Column: oncotarget-08-58443-s010.docx-3-Table_1_Significantly_dysregulated_proteins_across_all_comparisons_absolute_logFC_1_p_0_05_5; oncotarget-08-58443-s008.docx-2-Unnamed_4; oncotarget-08-58443-s011.docx-0-Table_1_Significantly_dysregulated_proteins_across_all_comparisons_absolute_logFC_1_p_0_05_5
Caption: were compared against healthy controls a set of 203 proteins were found differentially expressed (**Supplementary Table 3**)
Genes (17): TIRAP NOL4L NDP SNX9 EIF3H EPS8L1 CDH26 DRC8 HDAC7 EFCAB13 CRYM DCAF8 DOHH LRFN1 AJUBA RBBP7 CAMK2N1

Column: oncotarget-08-58443-s010.docx-4-Table_2_Trends_of_proteins_common_in_mass_spectrometric_analysis_and_corresponding_autoantibody_response; oncotarget-08-58443-s011.docx-1-Table_2_Trends_of_proteins_common_in_mass_spectrometric_analysis_and_corresponding_autoantibody_response
Caption: were compared against healthy controls a set of 203 proteins were found differentially expressed (**Supplementary Table 3**)
Genes (25): HSPA2 VCP FABP5 NME1 TPD52L2 COX4I1 EPB41L3 RNPEP SELENBP1 ACO2 RTN4 AAMDC ALDH9A1 PDXK APOE UBE2V2 YWHAB CARHSP1 GATD3 PTPA MARCKSL1 QDPR GSTP1 RPS13 CRYM

Column: oncotarget-08-58443-s008.docx-1-Unnamed_4
Caption: comparing the data from healthy controls and MG1 samples, we identified 489 significant autoantibodies (**Supplementary Table 1**)
Genes (417): DERL1 FABP5 RPS15 RTF2 RPL14 DDC SELENBP1 CD84 TIMP1 EVA1A ANAPC11 SLA ALDH9A1 TYROBP ZNF641 CLGN GULP1 MRTO4 HSPBP1 KRCC1 MDP1 MORC4 NME1 AKT3 FAM81A GBE1 DAZAP2 RACK1 RGCC FBXL18 ZNF761 TCOF1 TSPAN17 PLAAT3 INTS13 DHFR SPATA7 CAPRIN2 FBXO31 RNF32 HSPBAP1 SULT1E1 ARF5 EDNRA CD96 LCAT MTERF4 WDCP VCF2 VSNL1 NPM1 GABRA5 TAF7 CHRAC1 DHX9 ATG3 RPS7 PLIN3 TIRAP RPS6KA2 FERMT1 NRAS CCR10 HPX FMN1 DTD2 RNF11 TPD52L2 CORO1A FNIP1 PAK4 GADD45A KLK1 RNF126 SRPK2 COX4I1 C6orf141 CAMK4 AAMDC PLPBP UGDH SASH3 RAB11A DOHH EYA1 RAB39B AEBP2 CSTPP1 JPT1 PRKRA S100A7A PHKG2 RWDD3 PRIM2 SGK2 MYOT TTC1 RPS13 TOM1 CFAP418 SNRNP27 L3HYPDH PDLIM3 RHOA CALN1 NAPSA ATAD2 HLA-DRB3 ANXA11 CXXC5 ZFYVE19 ABCF3 RAP1GDS1 LYPD1 NDUFA8 CCT4 YWHAB FUBP1 PRKAR2B RAC1 STUB1 DCTPP1 MOXD1 CIAO1 CAMK2N1 FAM13A MEIS2 AJUBA FAM9C PEX19 EEF1AKMT3 CD47 MINDY1 DCK SH2D1B NFKBIA TK1 IGLL1 PRH2 SRPX2 PPP3R1 CKS2 TM4SF1 LEPROTL1 DNAJB5 GATD3 C9 GRK2 FGFR2 PLEK CCNQ USP15 DBNL HPCAL1 GKAP1 CALCOCO2 RTN4 SNX9 NAGK SLC5A6 GLRX3 BHMT2 CLP1 SERTAD3 CYBB SPC25 RRAGB EZR SPN BCL7C KLHDC9 QTRT1 SLC39A9 RASGEF1A VCP EDN3 CCNH UBAC1 FGA ELOVL1 ABLIM3 MRPL53 MED30 EIF3M PLCB2 UBE2O ZNF655 GFM2 CYB5R1 ARL2BP COASY MED21 STK25 CRYM MRPS7 DUSP29 METTL8 XPR1 HSPA2 SSPN SLC71A2 NOSIP ZFP69B MYLK HBG2 FST CKM SRP54 PSMD10 RECQL5 STATH FBP1 PI16 TEDC1 ARHGDIG PTPN11 SPAG16 KLHL14 NDP SKA3 MCM5 NECAP2 GPSM3 LRRC20 TEAD3 COQ6 DMAC1 SET PTPA CDC34 RPL10 SMYD3 ENOPH1 HLA-DOB ARHGAP29 STK33 EIF4EBP3 NMRAL1 EFCAB13 TXNRD1 SERBP1 LST1 BAG5 PTS NRBF2 RPRD1A SCAF4 LAYN ANXA6 HSPB8 DRC8 NHEJ1 QDPR MAP9 NAMPT GGT6 EIF3H IMPDH2 PIP4K2C ADRB2 GOLT1B EMC9 PAK6 HCRTR1 ZHX3 C14orf119 FBXO3 HDAC7 OGFOD2 NOL4L SPP1 SNX1 CCDC102B DGUOK STN1 STARD10 MAPK3 KLF11 TRIML1 PLEKHG2 PANK1 PSMD14 ARPC3 SRI CDCP1 NUDT18 CDO1 SLC25A10 MRS2 KLHL40 PCGF3 RNPEP UPP2 TARDBP FHL2 ACTL6B EPB41L3 ATP6V1C2 PECAM1 CHORDC1 RPS6 CKAP2 OIP5 CARHSP1 DIABLO IFIT3 RIGI CPNE4 FN3K GYPE HOXA5 ATP6V1E2 FUBP3 RUVBL1 PAF1 CCL5 UTP3 ARIH2 GH2 IP6K1 FBXL3 NUDT22 PABIR3 RBBP7 FGF7 OLR1 ROPN1L ZNF587 MATK KRR1 EPS8L1 TEX264 ADD1 TIPIN GALT APOE AAK1 PGM2 CETN3 TMEM185A SAR1B MARCKSL1 RBKS SGK1 HLA-DRB5 CSRP1 FAM163A C1orf87 DCAF8 PRPSAP2 FAM153A RPL22 DOK1 IGL CDH26 TMEM185B CTNNAL1 CYGB MMP7 PDXK AFP CLDN4 PYCR1 TESMIN COG3 C1orf21 MIPOL1 SYNPR ACVR2B CHD4 APEX1 SFN MCTS1 SP110 SPEF1 KCNMB3 STRIP2 MBIP POLE3 RAB8B LRFN1 ABLIM1 PTN NFE2 F8 DAPP1 ZRANB2 STAT6 CCNB1 LEMD1 STAU2 SEPTIN1 TMEM106A ANP32E MLX ALDH1A1 HIGD2A MRPS25 GTF2I CYP2C8 ASF1A MAPK1 ZMYM3 ABRACL BCAS2 USP14 ERAL1 GSTP1 CORO2B DRG1 PDS5B RAB3B C1QC ST6GALNAC6 RAB24 GLYAT ANXA13

Column: oncotarget-08-58443-s012.docx-0-Name_of_data_set_MG1_vs_HC
Caption: 48 pathways were found to be significantly dysregulated in MG1 when compared to controls (**Supplementary Table 5**)
Genes (363): FGA ASF1A ABCF3 TMEM106A CYP2C8 NECAP2 CORO1A GFM2 TSPAN17 LEPROTL1 SP110 RAB3B SFN FST SELENBP1 TM4SF1 PTS RTN4 SGK2 MCM5 KLF11 SRP54 CCNH SLA RAB8B PTPN11 TXNRD1 IGLL1 SNX1 COASY IMPDH2 HSPBP1 NRAS CFAP418 NPM1 HIGD2A KLHL14 KRR1 ST6GALNAC6 OIP5 FGF7 GOLT1B RAB24 DAPP1 MMP7 FNIP1 CCNQ MORC4 ZNF761 MAPK1 PSMD14 CLGN RNPEP VCP SAR1B LRFN1 LYPD1 BCAS2 RPL14 TMEM185A NAGK HOXA5 TIPIN VCF2 AEBP2 GGT6 SPATA7 UGDH C1orf21 CCR10 TCOF1 EIF4EBP3 STAU2 PABIR3 PHKG2 TIMP1 KRCC1 GKAP1 YWHAB ATP6V1C2 CHORDC1 ZFYVE19 C14orf119 PAK4 EPB41L3 CLDN4 SULT1E1 DCK QDPR SET HSPB8 CCL5 COX4I1 BCL7C GYPE RASGEF1A PTN CCT4 ERAL1 CDO1 MAPK3 C9 CALCOCO2 ANP32E CAMK4 ROPN1L RPS7 RNF32 RUVBL1 VSNL1 C1QC SERTAD3 ARHGAP29 GPSM3 CD96 RECQL5 PEX19 ACTL6B CCDC102B CYB5R1 FBXO3 CSTPP1 COG3 SNX9 APEX1 PDXK HBG2 SMYD3 DOHH DBNL WDCP CKAP2 EYA1 NOSIP PSMD10 NFKBIA SRI RRAGB PCGF3 FUBP3 MBIP POLE3 HLA-DRB5 TEX264 PI16 ADD1 GSTP1 TIRAP LEMD1 C1orf87 SLC71A2 DERL1 PAF1 SYNPR RBKS NAPSA MOXD1 RAB11A FN3K AKT3 PTPA DUSP29 TTC1 PDS5B JPT1 CHRAC1 CCNB1 USP15 FBXL3 STATH GABRA5 EPS8L1 SLC25A10 KCNMB3 CXXC5 TARDBP DHX9 HLA-DOB APOE CKS2 ZRANB2 ADRB2 ANXA11 DRG1 ABLIM3 NRBF2 BHMT2 MYOT UPP2 HSPA2 STK33 SSPN FAM81A ARIH2 FMN1 TESMIN ATP6V1E2 SLC5A6 MATK NUDT22 ARL2BP CAMK2N1 DGUOK ABLIM1 CETN3 GH2 NME1 PLCB2 SPC25 ENOPH1 PGM2 MCTS1 RNF11 LRRC20 GLYAT TOM1 CLP1 HSPBAP1 STAT6 ZNF641 MEIS2 PRKAR2B DOK1 SEPTIN1 EDNRA GADD45A CHD4 RAC1 HLA-DRB3 CAPRIN2 FBXO31 CIAO1 AFP PAK6 TRIML1 MRPS7 CD47 RPL10 ALDH1A1 LAYN CDC34 ZMYM3 ANAPC11 DRC8 ANXA13 SLC39A9 PRH2 MINDY1 TPD52L2 ELOVL1 RPL22 CKM PECAM1 NMRAL1 ARHGDIG TEAD3 GRK2 SPP1 DAZAP2 FBXL18 EDN3 RBBP7 FUBP1 PPP3R1 F8 ARF5 SH2D1B OGFOD2 RHOA RPS6KA2 MIPOL1 PANK1 RACK1 IFIT3 MARCKSL1 ALDH9A1 ATG3 CDH26 RPS13 NUDT18 KLK1 SRPX2 STARD10 COQ6 ZNF587 CRYM XPR1 HPCAL1 CYBB RPS6 MRPS25 HPX CARHSP1 BAG5 CORO2B PRPSAP2 DDC NHEJ1 TAF7 DIABLO ZHX3 MLX PYCR1 PDLIM3 STUB1 CDCP1 NFE2 FGFR2 RAP1GDS1 CALN1 SERBP1 MRTO4 STK25 STN1 SRPK2 AAK1 DNAJB5 FHL2 CD84 MRPL53 GULP1 TEDC1 RPS15 OLR1 C6orf141 FAM9C S100A7A CSRP1 ZNF655 LST1 ACVR2B HCRTR1 CYGB NDUFA8 UBE2O GALT TYROBP TK1 ATAD2 QTRT1 DHFR USP14 LCAT RNF126 PLPBP RWDD3 PLEKHG2 CTNNAL1 SPAG16 MYLK RIGI RAB39B GBE1 CPNE4 FBP1 GTF2I PLEK ANXA6 PRKRA METTL8 TMEM185B FABP5 ARPC3

Column: oncotarget-08-58443-s012.docx-0-Unnamed_1
Caption: 48 pathways were found to be significantly dysregulated in MG1 when compared to controls (**Supplementary Table 5**)
Genes (54): EFCAB13 SKA3 RPRD1A KLHL40 EIF3M SPN UTP3 L3HYPDH PRIM2 IP6K1 STRIP2 MED30 INTS13 NDP GATD3 SCAF4 SNRNP27 NAMPT GLRX3 IGL HDAC7 FAM163A DCAF8 FAM153A SGK1 FERMT1 ABRACL MRS2 EVA1A EIF3H EEF1AKMT3 DMAC1 DCTPP1 MED21 DTD2 NOL4L SPEF1 PLAAT3 EZR RTF2 MAP9 UBAC1 PLIN3 FAM13A SASH3 ZFP69B AAMDC MTERF4 MDP1 EMC9 RGCC PIP4K2C AJUBA KLHDC9

Column: oncotarget-08-58443-s012.docx-0-Unnamed_2
Caption: 48 pathways were found to be significantly dysregulated in MG1 when compared to controls (**Supplementary Table 5**)
Genes (365): PRH2 AAK1 GTF2I SULT1E1 C6orf141 CYGB MCM5 CAMK4 SPC25 NAPSA PLEK FHL2 PDLIM3 PEX19 PRPSAP2 TEAD3 RACK1 KRR1 ARL2BP TTC1 SRP54 RUVBL1 CCT4 PHKG2 VCP DAPP1 QDPR EYA1 FUBP3 RPS13 SLC5A6 LCAT TMEM185B HSPBP1 CSRP1 SNX9 NUDT18 HPX LST1 CCL5 BCL7C RAP1GDS1 SYNPR TOM1 DERL1 ATP6V1C2 NFE2 FGA GADD45A MRPL53 PLPBP NRAS FBP1 FST GULP1 FGFR2 POLE3 PDS5B NUDT22 FAM9C PRKAR2B ZNF587 QTRT1 TXNRD1 ST6GALNAC6 ANP32E CD96 RPL14 DLX5 VSNL1 FBXO3 ABLIM3 NAGK MATK ZFYVE19 HLA-DRB5 PLCB2 ANXA13 PGM2 ZMYM3 CETN3 OGFOD2 ENOPH1 GKAP1 CYB5R1 GGT6 C1QC PANK1 RAB11A DIABLO XPR1 ARPC3 SSPN ERAL1 S100A7A RBBP7 PLEKHG2 RASGEF1A IGLL1 DNAJB5 DBNL PYCR1 CDO1 C1orf21 SFN NDUFA8 NOSIP BHMT2 UBE2O PRKRA C14orf119 CORO2B SNX1 COX4I1 ELOVL1 GFM2 GH2 SELENBP1 SERBP1 UGDH RECQL5 HLA-DRB3 RRAGB STK25 SRPX2 FBXL18 EPB41L3 CDCP1 CHD4 KLF11 APOE ZNF641 ACTL6B ATP6V1E2 SET CKM C1orf87 TEX264 CPNE4 DRG1 NFKBIA HPCAL1 MORC4 DCK SRPK2 ARIH2 METTL8 ARHGDIG CAMK2N1 DOK1 CORO1A CKAP2 STK33 CFAP418 GPSM3 RIGI RTN4 SMYD3 MLX CLP1 TMEM185A ABLIM1 SP110 OLR1 CCNB1 CLDN4 UPP2 SPP1 SRI FNIP1 ARHGAP29 YWHAB ADD1 TK1 MRPS7 DHFR TYROBP STN1 PTPN11 PECAM1 ATG3 MYOT PPP3R1 JPT1 WDCP PTPA TIPIN NHEJ1 CD84 SERTAD3 SPAG16 TAF7 CCDC102B CIAO1 CARHSP1 DGUOK RNF126 MMP7 FMN1 CRYM TESMIN PCGF3 MBIP MEIS2 MAPK3 NMRAL1 KLHL14 RPL22 RAC1 GLYAT ACVR2B GYPE IMPDH2 FUBP1 CCNH TSPAN17 CD47 DUSP29 RAB39B PAK4 RWDD3 STAU2 HSPBAP1 CHORDC1 CLGN AEBP2 ALDH9A1 ANAPC11 GRK2 HSPA2 CDH26 ABCF3 HSPB8 PSMD14 COG3 HIGD2A CSTPP1 SEPTIN1 SLC71A2 CYP2C8 MAPK1 RNF11 PAK6 BAG5 DAZAP2 COASY LYPD1 CXXC5 DRC8 RAB3B FN3K STATH PDXK FABP5 LAYN CHRAC1 SLA PTS ZNF761 C9 CALCOCO2 HOXA5 NPM1 ALDH1A1 TEDC1 HCRTR1 TIMP1 PSMD10 DDC DOHH ADRB2 LEMD1 ANXA11 CAPRIN2 RNF32 RNPEP MIPOL1 TCOF1 RPS7 LHX1 DHX9 STARD10 STUB1 TIRAP COQ6 SLC25A10 APEX1 GBE1 GSTP1 RPS15 ROPN1L RBKS IFIT3 GALT ANXA6 MOXD1 MARCKSL1 TPD52L2 NRBF2 LRRC20 PAF1 KLK1 HLA-DOB MRPS25 F8 RAB24 EIF4EBP3 STAT6 ZHX3 CDC34 TARDBP EPS8L1 LRFN1 EDNRA SLC39A9 USP14 CKS2 AKT3 GABRA5 USP15 FAM81A MCTS1 MINDY1 CYBB FBXL3 PTN HBG2 LEPROTL1 EDN3 MYLK BCAS2 SPATA7 SH2D1B NME1 KRCC1 ZNF655 CCNQ PI16 CTNNAL1 SAR1B MRTO4 RHOA ARF5 OIP5 FBXO31 VCF2 GOLT1B TMEM106A RPL10 KCNMB3 CALN1 RPS6 TM4SF1 PABIR3 SGK2 NECAP2 RAB8B CCR10 ZRANB2 ATAD2 FGF7 TRIML1 AFP ASF1A RPS6KA2

Column: oncotarget-08-58443.nxml--Symbol
Caption: a higher threshold; log2 fold change cut off of greater than or equal to **1**  Significantly dysregulated proteins across all comparisonsMG1IGHG4CRYMEFCAB2C20orf112C17orf57LOC389833ARPC3PRPSAP2OR10G3EPS8L1LOC285382RNF11TIRAPJUBLRFN1CDH26EIF3S3BLOC1S2SNX9Nol3Lhx1DOHHWDR42AHDAC7ARBBP7CAMK2N1SURB7PAIP1CARHSP1SNX1PAIP2MAPK3
Genes (28): OR10G3 PRPSAP2 HDAC7 DOHH DCAF8 AJUBA DRC8 NOL4L PAIP1 RNF11 CAMK2N1 SNX1 TIRAP MUC5B BLOC1S2 CARHSP1 EPS8L1 CRYM ARPC3 EFCAB13 MED21 MAPK3 CDH26 EIF3H RBBP7 SNX9 PAIP2 LRFN1
